Paper: PMC12326004
Source: Rummagene, which extracts columns of genes from supplementary tables. Genes are given as human symbols even where the study used another organism, and not in the table's order.

Column: 41467_2025_62565_MOESM4_ESM.xlsx-Sheet1-Shotgun_LC_MS_MS_analysis_results-293T_cells
Genes (164): AASDHPPT, ABCF1, ADH5, AFG3L2, AGBL1, AIMP1, AK1, AMOT, ANP32E, AP3D1, APOD, ARF6, ARHGDIA, ARL3, ATP5MG, BAG2, BAZ1B, BOLA2, BOP1, BUB3, CAD, CAND1, CBX1, CBX3, CHMP4B, CLIC4, COPE, COQ8A, COX20, CS, DARS2, DBNL, DDOST, DDX18, DDX19B, DDX42, DDX6, DIS3, DNAJC7, DTYMK, EBNA1BP2, EEF1D, EEF1E1, EMD, EXOSC3, FLG2, FSCN1, GRSF1, GSTM3, GTPBP4, H2AZ1, H3-7, HBD, HDLBP, HMGN2, HNRNPUL1, HTATSF1, HYOU1, IDH3B, IGF2BP3, IK, IMP4, KIF5A, KPNA2, KRT18, LARP7, LARS1, LUC7L, MACROH2A2, MCM2, MCM4, MCM5, MDC1, MRPL50, MRPL58, MSH2, MYH10, MYL12B, MYLK, NAP1L1, NASP, NAT10, NDUFA5, NDUFS1, NDUFS8, NIPSNAP2, NSUN2, NUCKS1, NXPE4, OAS2, OLA1, PAICS, PCIF1, PCMT1, PDHA1, PFDN2, PFKP, PNISR, PNPT1, POLR2L, PPA1, PPP1CC, PPP2CB, PRDX5, PRPF19, PSMC2, PSMC6, PSMD1, PSMD12, PSPC1, PYCR2, RAB1A, RAP1B, RBM14, RBM8A, RNH1, RPSA2, RRP1, RTRAF, RUVBL2, S100A7, SAE1, SAMHD1, SAR1A, SCAF1, SCCPDH, SERBP1, SLFN13, SLTM, SMARCA4, SMARCA5, SMC1A, SMIM7, STK24, STT3A, SUCLG1, SUPT5H, TBCB, TBCE, TBXAS1, TES, TMEM160, TNPO1, TOMM34, TOP2A, TRIM28, TRMT10C, UBA2, UBE2M, UCHL1, UCHL5, UMPS, UPF1, USP14, VARS1, VCP, VDAC1, VDAC2, VTN, WDR77, YWHAB, ZC3H18, ZC3HAV1, ZNF326

Column: 41467_2025_62565_MOESM4_ESM.xlsx-Sheet1-Shotgun_LC_MS_MS_analysis_results-HT22_cells
Genes (118): ANP32B, ANXA1, ANXA5, ATP12A, AURKAIP1, BCLAF1, BST2, CAPRIN1, CCN1, CCT2, CD5L, CHMP5, COL1A1, CTSA, DARS1, DDX18, DDX21, DLST, EEF1A2, EIF6, FBL, FTSJ3, GAR1, GARS1, GNB4, GNL3, GTPBP4, H1-3, H1-4, H2BC1, H3-5, HNRNPD, HNRNPDL, HSD17B12, HSPA9, HSPD1, IFITM3, KRT13, KRT14, KRT16, KRT35, KRT6A, KRT73, KRT76, KRT80, LMNA, MDH2, MRPL20, MRPL21, MRPL41, MRPL43, MRPL44, MTA2, MVP, MYL2, NCCRP1, NHP2, NOLC1, NOP56, PCBP3, PGK2, PHB2, PIK3CG, POLR3B, PRDX1, PTMA, RAB26, RAC3, RALY, RBM28, RBMXL1, RCC2, RHOC, RPL10A, RPL11, RPL17, RPL18A, RPL22, RPL23, RPL27, RPL27A, RPL29, RPL3, RPL35A, RPL37A, RPL5, RPL7A, RPL8, RPLP0, RPS11, RPS14, RPS15A, RPS17, RPS23, RPS24, RRBP1, RTCB, RTRAF, SERBP1, SERPINC1, SFN, SFPQ, SNRPD3, SNU13, SPRR1A, SRSF6, SSBP1, STOML2, SUB1, SURF6, TF, TRA2B, TSLIG3A, TUBA1A, TUBB1, TXN, VDAC2, YBX3
